Paper: PMC13744850
Gene lists read by software from the paper's tables and supplementary files (Rummagene). Names were converted to human gene symbols, whatever the organism studied; row order is not kept.

Column: v1.xml-Table_1-gene_name
Genes (29): AMD1, AMDHD1, ARRDC3, ATP5PO, CATSPER4, CD34, COL4A1, ERLIN2, FAM181B, FLVCR2, HERC4, IER5L, MX1, NLGN3, PEDS1, PHC2, PHTF2, PIP5K1B, RB1, SGTA, SLC39A13, SREBF2, SRSF10, STAM2, TULP3, UHRF2, VAPA, ZBTB46, ZMYM3

Column: v1.xml-Table_2-Gene
Genes (30): ADAM19, ADIPOR2, ATR, ATRN, CCDC28A, CFAP100, CLCN6, CLRN1, CTNNA3, EPB41L4B, ESS2, ETAA1, ETV7, FAR2, FER, FHOD1, GHSR, GOLT1B, GPR33, HIP1R, HS3ST3B1, HTR6, IGLL1, ITPR3, NIPAL1, PACSIN3, TM4SF19, TRIM50, USP20, VMO1

Column: mmc1.xlsx-p_value-external_gene_name; mmc1.xlsx-log_2_FC-external_gene_name
Genes (219): ABTB2, ADAM19, ADIPOR2, AGK, AKAP9, AMD1, AMDHD1, ANAPC5, ANKRD12, ANKRD34B, AQP1, ARRDC3, ASB5, ATP5PF, ATP5PO, ATP6V0D1, ATP6V1C2, ATR, ATRN, B3GNT7, BAZ2A, BEAN1, BPIFB3, CAB39L, CALD1, CALR, CARD10, CATSPER4, CBFB, CCDC28A, CD34, CDH4, CFAP100, CHST1, CLCN6, CLRN1, COL4A1, COQ10B, CRKL, CTBS, CTH, CTNNA3, DNAJC3, DRC2, DRC5, DUSP14, DYNC2I2, EIF4EBP1, ENPP6, EPB41L4B, ERCC4, ERLEC1, ERLIN2, ESS2, ETAA1, ETV7, FAM181B, FANCI, FAR2, FBXL5, FBXO39, FER, FHOD1, FLVCR2, FPGS, GALM, GHSR, GMNC, GOLT1B, GRPEL1, GTPBP3, HDGFL3, HERC4, HIP1R, HLA-DMA, HMGA1, HNRNPH1, HOMER1, HOXA10, HS3ST3B1, HSP90B1, HTR6, HYOU1, IER5L, IFT43, IGLL1, IGSF9, INVS, IRS1, ITM2A, ITPR3, KARS1, KATNAL2, LRRC41, LRRC61, LRRN3, LYZ, METAP2, MGAT4C, MINDY4B, MLEC, MPND, MT-ATP6, MT-CO1, MT-CO2, MT-CO3, MT-CYB, MT-ND4, MX1, MYH15, MYO19, NDE1, NDUFB9, NELFCD, NFKB1, NFKB2, NHERF4, NIM1K, NIPA2, NIPAL1, NLGN3, NLRP3, NMNAT1, NUDT2, ORC4, ORM1, P2RX4, PACSIN3, PCYOX1, PDIA6, PEDS1, PGR, PHC2, PHETA1, PHTF2, PIGF, PIP5K1B, PKLR, PNPLA2, PNPO, POGLUT2, POMGNT2, PPP2R2B, PPP3CA, PRPF4, PTPN2, R3HCC1, RABEPK, RAC3, RB1, RBM3, REEP5, REXO1, RFXANK, RIOX1, RIOX2, RNF146, RPAIN, RPL13, RPL22, RPL37A, RPL6, RPRD1A, SART3, SENP8, SERPING1, SGPP2, SGTA, SIAH1, SIRAL1, SLC18A1, SLC35A5, SLC35D4, SLC39A13, SLC60A1, SMIM15, SNN, SOCS2, SPARCL1, SPINK7, SREBF2, SRPRB, SRSF10, SRSF6, STAB2, STAM2, TAF13, TAPBP, TCF24, TCTN1, TF, TIGD5, TIMM13, TIPE1, TM4SF19, TMED7, TMEM120B, TOR3A, TPCN2, TRAFD1, TRIM50, TRIM59, TUBD1, TULP3, TXN, UCP3, UHRF2, UPF3B, USP20, UTP3, VAPA, VASH1, VCP, VMO1, WDR1, ZBED4, ZBTB38, ZBTB46, ZMYM3

Column: mmc1.xlsx-Up_regulated_Log2FC_1-Unnamed_8; mmc1.xlsx-Up_regulated_Log2FC_1-Unnamed_12
Genes (71): AKAP9, AMD1, AMDHD1, ANAPC5, ANKRD12, AQP1, ARRDC3, ATP5PO, BAZ2A, BEAN1, CALD1, CARD10, CATSPER4, CBFB, CD34, CDH4, COL4A1, CTH, DRC5, EIF4EBP1, ERLEC1, ERLIN2, FAM181B, FLVCR2, HERC4, HNRNPH1, HOMER1, HOXA10, HSP90B1, HYOU1, IER5L, IGSF9, ITM2A, LRRN3, MX1, NFKB2, NLGN3, NMNAT1, P2RX4, PEDS1, PHC2, PHTF2, PIP5K1B, PKLR, PNPLA2, PPP2R2B, PPP3CA, PTPN2, RB1, RBM3, RPL13, RPL22, SGTA, SLC39A13, SOCS2, SREBF2, SRPRB, SRSF10, SRSF6, STAM2, TAPBP, TCF24, TIMM13, TULP3, TXN, UHRF2, VAPA, VCP, WDR1, ZBTB46, ZMYM3

Column: mmc1.xlsx-Downregulated_log2FC_1-Unnamed_8; mmc1.xlsx-Downregulated_log2FC_1-Unnamed_12
Genes (51): ABTB2, ADAM19, ADIPOR2, ATR, ATRN, BPIFB3, CCDC28A, CFAP100, CLCN6, CLRN1, CRKL, CTNNA3, EPB41L4B, ERCC4, ESS2, ETAA1, ETV7, FAR2, FBXL5, FER, FHOD1, GHSR, GOLT1B, HIP1R, HS3ST3B1, HTR6, IGLL1, IRS1, ITPR3, MGAT4C, MINDY4B, MLEC, NHERF4, NIPAL1, NLRP3, PACSIN3, PGR, POGLUT2, POMGNT2, REXO1, RIOX1, SERPING1, SPARCL1, TM4SF19, TMED7, TPCN2, TRIM50, UCP3, USP20, UTP3, VMO1
